Paper: PMC7181066
Gene lists read by software from the paper's tables and supplementary files (Rummagene). Names were converted to human gene symbols, whatever the organism studied; row order is not kept.

Column: sensors-20-02147.nxml--Function
Caption: functions by the FWGWO algorithm and other algorithms. The test results are shown in **Table 4**  Wilcoxon’s rank test of FWGWO and other algorithms on 16 benchmark functionsF1h-valueF2F3F4F5F6F7F8F9F10F11F12F13F14F15F16
Genes (10): ATP5PF F10 F11 F12 F2 F3 F5 F7 F8 F9
